Paper: PMC7196453
Gene lists read by software from the paper's tables and supplementary files (Rummagene). Names were converted to human gene symbols, whatever the organism studied; row order is not kept.

Column: MGG3-8-e1152-s001.docx-1-Gene_Symbol
Caption: tricuspid valve, presence of LVNC, and degree of tricuspid insufficiency (Table 1 and Table **S1**)  Click here for additional data file
Genes (6): ACTB, KLHL26, PREX2, RP1, TMEM59L, VCPIP1
